Paper: PMC9687997
Gene lists read by software from the paper's tables and supplementary files (Rummagene). Names were converted to human gene symbols, whatever the organism studied; row order is not kept.

Column: biomedicines-10-02794.nxml--Markers
Genes (5): CD4, CCR4, VEGFA, FOXP3, ICOS
